Source: Rummagene, which extracts columns of genes from supplementary tables. Genes are given as human symbols even where the study used another organism, and not in the table's order.

Genes (1750): AARS2 AATF ABCA2 ABCB6 ABCC2 ABCC5 ABCF3 ABHD1 ACACA ACAD11 ACBD3 ACKR4 ACSL3 ACSS1 ACTL10 ACTL6A ACTMAP ACY1 ADAM7 ADCK1 ADCY6 ADGB ADIPOR1 ADK ADM2 ADNP2 ADRB1 ADSL AFDN AFMID AFP AGAP1 AGK AGPAT3 AGTRAP AHSA1 AIG1 AIMP1 AIMP2 AIRIM ALAS2 ALB ALDH18A1 ALDH3B2 ALG1 ALG13 ALG3 ALG8 ALKBH2 ALOX15B ALOXE3 ALX3 AMACR AMELX ANAPC11 ANGEL2 ANK3 ANKLE2 ANKRD17 ANKRD28 ANKRD66 APC2 APH1A APIP APLN APMAP APRT AQP4 ARCN1 AREL1 ARF1 ARF4 ARF6 ARFGAP3 ARFGEF1 ARFIP2 ARHGAP39 ARHGAP8 ARHGEF26 ARHGEF35 ARHGEF38 ARID1A ARID3A ARL5A ARL5B ARL6 ARL6IP1 ARMC1 ARMC10 ARMC8 ARMC9 ARRDC4 ARSD ART1 ARV1 ARVCF ASNSD1 ASPSCR1 ASRGL1 ASTE1 ATAD2 ATAT1 ATF6B ATG4C ATG4D ATIC ATOSB ATP11B ATP13A3 ATP5MC1 ATP5MC2 ATP5MK ATP7A ATPAF1 ATPAF2 ATR ATXN3 ATXN7L1 AVL9 AZGP1 B3GALT6 B3GALT9 B3GAT3 B4GALNT4 B4GALT2 BAG6 BAIAP2 BAIAP2L1 BARHL1 BCCIP BCDIN3D BCL2L2-PABPN1 BCL9 BCLAF1 BFAR BLNK BLOC1S3 BLOC1S4 BLTP3A BNIP3 BOP1 BPNT1 BRPF3 BRWD1 BSG BSPRY BTBD8 BTRC BYSL BZW2 C17orf58 C17orf75 C1orf210 C1orf226 C1orf53 C1orf74 C20orf144 C2orf15 C5orf22 C8orf33 C8orf44-SGK3 C8orf82 C8orf89 C9orf152 C9orf43 CAB39L CACFD1 CACYBP CAGE1 CAMSAP3 CANT1 CARNMT1 CASD1 CASKIN1 CATSPERB CBARP CBX4 CBX5 CBX8 CBY1 CBY3 CCAR1 CCDC110 CCDC112 CCDC117 CCDC121 CCDC126 CCDC127 CCDC157 CCDC159 CCDC167 CCDC175 CCDC30 CCDC34 CCDC43 CCDC57 CCDC87 CCDC91 CCNA2 CCNB1 CCNE1 CCT6A CD24 CD46 CD5L CD9 CDC14A CDC23 CDC25C CDC50B CDHR2 CDK2AP2 CDK4 CDK5R1 CDNF CENPH CENPN CENPX CEP290 CEP63 CEP85 CFAP126 CFAP157 CFAP184 CFAP276 CFAP43 CFAP70 CFAP96 CFAP97 CFAP99 CGN CGREF1 CHAF1B CHAMP1 CHCHD1 CHCHD5 CHCHD6 CHD1L CHD6 CHDH CHMP1B CHMP4C CHORDC1 CIAO2A CISD3 CLCN2 CLDN3 CLN3 CLN6 CLNK CLNS1A CLPB CMC2 CMSS1 CMTM8 CNNM2 CNNM4 CNOT11 CNOT6 CNOT6L CNPY2 CNTF CNTNAP4 COA4 COA7 COASY COG2 COMMD7 COP1 COPG1 COPS5 COPZ1 COQ7 CORO1B COX5B COX7A2L COX8A CPLANE2 CPNE7 CRB3 CREB3L4 CRISP1 CRISP2 CRISP3 CRYBA1 CRYBB2 CSKMT CSNK2A1 CSNK2A3 CSPG5 CSPP1 CT55 CTAGE15 CTAGE4 CTAGE8 CTRB2 CUL3 CUTA CXXC4 CYBC1 CYP1A1 CYP2J2 CYP2R1 CYP4V2 CYTH2 CYTH3 DAG1 DALRD3 DAP DAP3 DARS2 DCAF10 DCAF4L2 DCAF6 DCAKD DCLRE1A DCST1 DCUN1D1 DCX DDI2 DDTL DDX31 DDX41 DDX49 DEFB126 DESI1 DEUP1 DGKD DGUOK DHCR7 DHODH DHRS11 DHX15 DHX36 DIAPH3 DIPK1B DKKL1 DLD DLG1 DLST DLX1 DLX5 DNAAF1 DNAAF19 DNAAF2 DNAAF4 DNAAF5 DNAAF8 DNAH7 DNAI1 DNAI4 DNAJA3 DNAJB11 DNAJC11 DNAJC14 DNAJC19 DNAJC22 DNAJC25 DNAJC7 DNAJC9 DNAL4 DND1 DNM1L DNPH1 DNTTIP2 DOLPP1 DPCD DPH2 DPM2 DPRX DPY19L3 DPYSL5 DRC9 DROSHA DSC1 DSEL DTD2 DTNB DUSP4 DUSP9 DYNC1LI1 DYNC2I1 DYNLT2B E2F5 EAF1 EARS2 EBF2 ECHS1 ECI1 EDEM2 EEF1A2 EEF1AKMT4 EEFSEC EFCAB11 EFHC1 EFNA2 EHF EIF2AK1 EIF2B4 EIF2B5 EIF2D EIF2S1 EIF2S2 EIF3CL EIF3I EIF4G1 EIF5B EIPR1 ELAVL1 ELAVL2 ELL3 ELMO3 ELOA ELOC ELOVL2 EMC1 EMC3 EMG1 EN2 ENO3 ENOSF1 ENTR1 ENTREP1 ENTREP3 EPHA6 EPO EPRS1 ERBB2 ERBB3 ERCC6 ERGIC2 ERI2 ERI3 ERO1B ERV3-1 ERVW-1 ESRP2 ESRRA ESRRB ETFBKMT ETFRF1 EVPL EXD2 EXOC6 EXTL2 EYA3 EZHIP F2RL2 FABP5 FAF1 FAF2 FAH FAM131A FAM151B FAM162A FAM227A FAM234B FAM53A FANCF FASN FBXO28 FBXO42 FBXO43 FBXO46 FBXW9 FGF5 FGFRL1 FGGY FHIP1A FHIT FICD FIS1 FITM2 FKBP3 FKTN FLYWCH2 FMO5 FNBP1L FNDC10 FNDC11 FNDC8 FOCAD FOXA1 FOXD1 FOXD4 FOXE3 FOXRED2 FPGT FRRS1 FTSJ3 FZD8 G3BP2 G6PC3 GABPB2 GAL3ST2 GAMT GANAB GAPDH GARIN1A GARS1 GAS2L1 GCAT GCC2 GDF9 GDPGP1 GEMIN6 GEMIN8 GFM1 GGCT GGPS1 GHDC GID8 GJA9 GK5 GLOD5 GLYR1 GMCL1 GMDS GMEB2 GMFB GMPPA GMPPB GMPS GNL2 GNL3 GNMT GNPAT GNPNAT1 GNRHR GOLGA1 GOLGA2 GOLGA4 GOLGB1 GOLPH3L GON7 GPAA1 GPATCH4 GPBP1L1 GPHN GPR137 GPRIN1 GRHL2 GRIA1 GRINA GRM4 GRPEL2 GRSF1 GSK3A GSPT1 GSTA3 GSTZ1 GTF2A1 GTF2B GUCY2D GXYLT1 H2AC17 H2AC25 H2BC17 H2BC21 H2BC8 H3C10 H3C6 H4C8 HADH HAGH HAT1 HBD HBP1 HBQ1 HDAC8 HDHD5 HEATR5B HEATR6 HEBP2 HECTD4 HES6 HEY2 HGD HGH1 HID1 HINT2 HIRA HIVEP1 HK2 HLCS HMCES HMG20B HMGN1 HMGXB4 HNRNPAB HNRNPF HNRNPL HOMER1 HOMER2 HOOK2 HPRT1 HPX HRNR HS2ST1 HSD17B10 HSD17B8 HSD3B1 HSF1 HSP90AA1 HSPA1A HSPA1L HSPE1 HTR2C HTR3E HUS1B HYAL3 HYPK IARS2 ICA1 IDH2 IDI1 IFNA5 IFNK IFT56 IGF2BP1 IGSF21 IGSF8 IGSF9 IKZF5 IL17RB IL36RN ILF2 ILF3 ILRUN IMMP2L IMPA2 IMPDH2 ING1 ING5 INTS5 INTS8 IPMK IQANK1 IQUB IRGM IRGQ IRS2 IRX2 ISX IVL IYD IZUMO4 JAGN1 JARID2 JMJD4 JPT2 JUP KATNB1 KATNIP KBTBD11 KCNJ11 KCNJ13 KCNK17 KCNV2 KCTD3 KDELR2 KDF1 KDM1B KIAA0232 KIAA0319L KIAA1958 KIAA2013 KIF20A KIF4B KIF9 KLC3 KLF15 KLF16 KLF3 KLHDC7A KLHDC9 KLHL11 KLHL12 KLHL23 KLHL24 KLHL28 KNSTRN KPNA1 KPNA2 KPNA4 KRT18 KRT2 KRT8 KRTCAP3 KTN1 L3HYPDH L3MBTL3 LACTB2 LAD1 LAMTOR1 LAMTOR5 LARP4 LBH LCA5L LCOR LDAF1 LDHA LDLR LEKR1 LENEP LENG9 LETM1 LHX4 LINGO1 LIPT2 LMAN2 LMBRD2 LMF1 LMLN LMNB1 LMTK2 LMX1A LMX1B LOC102724813 LOC105378947 LOC105379417 LOC105379561 LOC107984876 LPAR3 LRFN1 LRIG1 LRP12 LRPPRC LRRC14B LRRC26 LRRC3C LRRC46 LRRC58 LRRC59 LRRC74B LRRC8D LRSAM1 LRTOMT LSM4 LSMEM1 LSR LTAP1 LUZP2 LVRN LYPLA2 LYSET MACIR MAD1L1 MAD2L1BP MAD2L2 MAF1 MAGED1 MAIP1 MAK MAL2 MALSU1 MALT1 MAOA MAP4K4 MAP6D1 MAP7 MAPK9 MAPT MARCHF6 MARCKSL1 MARS1 MARS2 MAST2 MATCAP2 MB MBD3 MBOAT2 MCAT MCCC1 MCEE MCM4 MCMDC2 MCTS1 MDH2 MDM2 MED12L MED29 MEGF8 MEIG1 MEMO1 MESP2 METAP1 METTL23 METTL25B METTL3 METTL5 MEX3A MFN1 MFSD12 MGAT4A MGAT4B MGST1 MIA2 MIA3 MICOS13 MIEN1 MIF MINDY3 MIOS MLPH MLST8 MLX MMAB MMP24OS MNAT1 MNX1 MOBP MOCS3 MOGAT1 MORC2 MORC4 MOSPD1 MPHOSPH10 MPST MRFAP1L1 MRGPRD MRM1 MROH9 MRPL12 MRPL19 MRPL20 MRPL24 MRPL3 MRPL30 MRPL38 MRPL40 MRPL41 MRPL42 MRPL44 MRPL45 MRPL51 MRPL58 MRPS12 MRPS14 MRPS15 MRPS26 MRPS30 MRPS35 MRS2 MS4A8 MSTO1 MTARC1 MTARC2 MTFP1 MTHFD1 MTHFD2L MTIF2 MTX2 MUCL1 MUCL3 MVK MYBL2 MYH3 MYNN MYO18B MYRIP MZF1 NAAA NACA NADK2 NARF NARS2 NBPF9 NCBP2 NCLN NCOA6 NCSTN NDC1 NDOR1 NDUFA2 NDUFA7 NDUFA8 NDUFAB1 NDUFAF8 NDUFB11 NDUFB3 NDUFB4 NDUFS6 NECTIN4 NEK11 NEK5 NEK8 NELFCD NENF NFX1 NHLH1 NHLRC2 NHSL1 NHSL3 NIBAN1 NIF3L1 NIPAL1 NLRP4 NLRP8 NMRAL1 NOA1 NOC2L NONO NOP14 NOP16 NOP2 NOP58 NOS1AP NPIPA7 NRDC NSMCE1 NT5C3B NTPCR NTSR2 NUDCD1 NUDT16 NUDT16L1 NUDT4B NUDT5 NUDT9 NUP205 NUP42 NUP50 NUP58 NUPR1 NUTM2A NUTM2D NXPH4 OCIAD1 OCLN ODAPH OGA OR13G1 OR2A7 OR2W3 OR4F16 OR51A4 OR51G1 OR51S1 OR8B8 OR8D2 ORC4 ORC5 ORC6 ORMDL2 OSBP2 OSTC OTUB2 OTUD6B OTUD7B OTULIN OTX1 OXLD1 OXSM P3H4 P4HA1 P4HB PA2G4 PABPC1 PABPC3 PAICS PAIP1 PAK4 PALS2 PANK3 PANO1 PAOX PAPSS1 PAQR6 PARG PARK7 PARS2 PATJ PAWR PAX2 PAXIP1 PBOV1 PC PCDHB16 PCDHB2 PCDHB8 PCDHGA1 PCDHGA5 PCDHGB3 PCNT PCNX4 PCYOX1L PDCD2 PDCD2L PDCD5 PDE12 PDE3B PDIA2 PDIA5 PDIA6 PDP1 PDS5A PDXP PDZD8 PDZK1 PEBP1 PEG10 PEX1 PEX10 PEX2 PEX5L PEX6 PFDN6 PFKL PGBDF PGLS PHB1 PHC3 PHF14 PHF8 PHKA1 PHKB PIAS2 PIEZO1 PIGF PIGM PIGU PIGW PIK3CA PIK3R4 PIM3 PKD1L3 PKIA PKIB PKP3 PLA2G12A PLCB4 PLCXD3 PLEKHJ1 PLOD1 PMEPA1 PMM1 PMM2 PMPCA PMPCB PMS2 PMVK PNKD PNPO PNPT1 PODXL2 POFUT1 POLD2 POLDIP2 POLN POLR1C POLR1F POLR1G POLR2F POLR3A POLR3B POLR3E POLR3K POMGNT1 POMZP3 PON2 POTEF POU2F1 POU4F3 POU5F1B PPAN PPAT PPCS PPDPF PPEF2 PPFIA2 PPFIA3 PPM1H PPME1 PPP1CC PPP1R10 PPP1R13B PPP1R26 PPP1R9A PPP2R2D PPP5C PPRC1 PRAG1 PRDM15 PREB PRELID3A PRELID3B PRKCI PRKCSH PRKCZ PRMT3 PRMT6 PRORP PROZ PRP4K PRPF4 PRPS1 PRR14L PRR36 PRR7 PRRC2A PRRC2B PRSS8 PSAT1 PSD4 PSEN2 PSENEN PSMA1 PSMB1 PSMB7 PSMC1 PSMC4 PSMD11 PSMD14 PSMD8 PSMG4 PSPH PTBP1 PTGES3 PTK2 PTPDC1 PTPN3 PTRHD1 PTS PTTG1IP2 PUF60 PUS10 PUS3 PVR PXMP4 PYCR1 PYCR3 PYGO2 QARS1 QRFP QSOX2 QTGAL QTRT1 R3HDM4 RAB10 RAB11FIP4 RAB17 RAB19 RAB25 RAB2B RAB3B RAB3C RAB3D RAB4A RAB6A RAB6B RAB7A RABEP2 RABIF RACK1 RAD1 RAD51 RAD51C RAET1L RALGPS1 RANGAP1 RARS1 RASA2 RBAK RBBP4 RBBP8NL RBM12B RBM14 RBM15B RBM34 RBM45 RC3H2 RCC1L RCHY1 RELN REPIN1 REPS1 REPS2 RER1 RFC4 RGS11 RGS8 RHO RIMKLA RIMS1 RINT1 RIOK1 RLIG1 RLN2 RMI1 RMND5B RNF103 RNF187 RNF2 RNF208 RNF220 RNF227 RNF4 RNF44 RNF6 RNPEP ROPN1B RPAP3 RPL13A RPL15 RPL18 RPL18A RPL23 RPL23A RPL24 RPL26L1 RPL27A RPL35A RPL36 RPL36A RPL39 RPL41 RPL7L1 RPL8 RPN1 RPN2 RPP38 RPP40 RPRD2 RPS10 RPS13 RPS15 RPS19BP1 RPS2 RPS20 RPS24 RPS27A RPS4X RPS5 RPS6KB1 RPS8 RREB1 RRM1 RRP12 RRS1 RSRC1 RSRP1 RTCA RTN4RL2 RUBCN RUFY1 RUSC1 RUSF1 RUVBL1 RXYLT1 RYR2 SACK1G SACK1H SAMD10 SAMD5 SASH1 SBK1 SCAMP3 SCFD2 SCN10A SCRN3 SCYL2 SDHAF3 SEC61A1 SEC61B SEH1L SEL1L SEMA3C SEMA4A SENP2 SENP5 SERINC2 SERINC5 SERPINB6 SETD3 SFXN2 SGPP1 SGSM3 SH2D4B SH3BP4 SHCBP1 SHISA4 SHOX2 SHTN1 SIAH1 SIAH2 SIPA1L3 SLAIN2 SLBP SLC12A8 SLC13A3 SLC13A4 SLC16A6 SLC25A1 SLC25A13 SLC25A2 SLC25A22 SLC25A27 SLC25A33 SLC25A36 SLC25A39 SLC25A40 SLC25A42 SLC26A1 SLC27A5 SLC30A9 SLC33A1 SLC33A2 SLC35A2 SLC35B2 SLC35B3 SLC35E3 SLC35F2 SLC35G6 SLC37A3 SLC39A9 SLC45A3 SLC50A1 SLC52A2 SLC7A13 SLC7A8 SLC7A9 SLC9A4 SLIT1 SLK SLU7 SLX4IP SMARCA4 SMARCAL1 SMARCC1 SMDT1 SMG5 SMG7 SMIM20 SMIM23 SMIM24 SMIM28 SMIM29 SMKR1 SMYD3 SMYD5 SNAP47 SNAPC1 SNAPIN SNRNP25 SNRNP27 SNRNP48 SNRPC SNRPD3 SNU13 SNX13 SNX16 SNX22 SNX4 SOCS2 SOCS7 SORD SOX4 SPA17 SPACA5 SPAG17 SPAST SPATA17 SPATA2L SPATA46 SPCS1 SPCS3 SPDEF SPICE1 SPIN4 SPOPL SPTBN2 SRCIN1 SRD5A1 SRD5A3 SRFBP1 SRMS SRP54 SRP68 SRP72 SRPK1 SRPRB SRRD SS18L1 SS18L2 SSR2 ST14 STAG1 STAMBP STARD3NL STAU1 STAU2 STEAP1 STEAP2 STH STIP1 STK16 STKLD1 STPG2 STRADB STRBP STYK1 SUCO SUN3 SV2C SVEP1 SWT1 SYAP1 SYCP1 SYDE2 SYNJ2 SYPL1 SYT7 SYTL2 SYVN1 TAF1D TARBP1 TARP TARS1 TARS2 TAS2R20 TBC1D12 TBC1D16 TBC1D25 TBC1D3G TBC1D4 TBC1D8 TBCD TBCE TBL2 TC2N TCAIM TCEANC TCOF1 TDP1 TENT5D TERF1 TEX2 TEX22 TEX261 TEX264 TEX48 TFAM TFB2M TFCP2 TFF3 TFG TGM3 THADA THAP5 THAP6 THEM4 THNSL1 THOP1 THUMPD1 TIGD3 TIGD6 TIMM17A TIMM23 TIMMDC1 TKFC TLCD4 TM4SF19 TMCC1 TMCO1 TMED10 TMED2 TMED8 TMEFF2 TMEM101 TMEM106C TMEM120A TMEM125 TMEM134 TMEM14B TMEM161A TMEM168 TMEM179B TMEM183A TMEM186 TMEM187 TMEM201 TMEM208 TMEM214 TMEM250 TMEM267 TMEM41A TMEM41B TMEM54 TMEM68 TMEM74B TMEM87B TMPRSS2 TMTC4 TMX2 TNFRSF19 TNK2 TOMM20 TOMM22 TOMM6 TOP1 TOP6BL TOR1B TP53TG5 TPD52 TPI1 TPO TPPP TPRA1 TPTE TRHR TRIM11 TRIM15 TRIM24 TRIM25 TRIM27 TRIM3 TRIM36 TRIM37 TRIM49D2 TRIM67 TRIP11 TRMT10A TRMT10C TRMT44 TRMT5 TRMT61B TRPM4 TRPT1 TRPV1 TRPV6 TSACC TSC22D2 TSNARE1 TSPAN10 TSPAN13 TSPAN14 TSPAN17 TSPAN19 TSTD1 TTC27 TTC36 TTC5 TTC6 TTF2 TTI1 TTK TTLL1 TTLL12 TUBA1B TUBB4B TUBG1 TUFM TUFT1 TWNK TXNDC11 TXNDC12 TXNDC8 TXNDC9 TXNRD3 TYRP1 TYW1 TYW3 TYW5 UBA5 UBA52 UBAP2 UBE2E3 UBE2H UBE2K UBE2M UBFD1 UBIAD1 UBL5 UBLCP1 UBN2 UBXN2B UCK2 UFD1 UFSP1 UGDH UMODL1 UPP2 UQCC2 UQCC6 UQCR10 UQCR11 UQCRH UROS USH2A USO1 USP1 USP22 USP33 USP40 USP45 USP46 USP54 USP7 UTP14A UVSSA VAPB VARS2 VAX2 VCPIP1 VGF VKORC1L1 VMAC VN1R1 VPS25 VPS26B VPS37C VPS41 VPS52 VPS8 VRK2 VTA1 VWA5B1 WBP1 WBP2NL WDR12 WDR43 WDR45B WDR46 WDR54 WDR5B WDR6 WDR88 WDR89 WIPI1 WIPI2 WNT8A WRNIP1 WSB2 WWC1 XPNPEP3 XPO6 XRCC5 XRN2 XXYLT1 XYLB YARS2 YBEY YDJC YEATS2 YIF1A YTHDF2 YWHAG YWHAQ ZBED4 ZBTB10 ZBTB16 ZBTB18 ZBTB22 ZBTB25 ZBTB3 ZBTB33 ZBTB35 ZBTB45 ZBTB6 ZBTB7B ZBTB9 ZC2HC1A ZC3H6 ZC3H8 ZDHHC11 ZDHHC12 ZDHHC21 ZDHHC23 ZDHHC5 ZDHHC6 ZFAND1 ZFHX3 ZFP14 ZFP41 ZFTRAF1 ZHX1-C8orf76 ZIC2 ZIC5 ZKSCAN3 ZMIZ1 ZNF10 ZNF141 ZNF142 ZNF143 ZNF146 ZNF148 ZNF155 ZNF16 ZNF20 ZNF207 ZNF234 ZNF253 ZNF260 ZNF280C ZNF282 ZNF285 ZNF302 ZNF304 ZNF311 ZNF350 ZNF37A ZNF382 ZNF433 ZNF440 ZNF446 ZNF449 ZNF48 ZNF485 ZNF518A ZNF526 ZNF529 ZNF544 ZNF565 ZNF569 ZNF587 ZNF587B ZNF605 ZNF610 ZNF623 ZNF624 ZNF627 ZNF639 ZNF672 ZNF674 ZNF678 ZNF706 ZNF714 ZNF721 ZNF732 ZNF737 ZNF74 ZNF76 ZNF773 ZNF777 ZNF800 ZNF850 ZNF862 ZNF875 ZNF878 ZNF880 ZNHIT6 ZNRF2 ZP3 ZPBP ZSCAN16 ZSCAN22 ZSWIM3 ZXDB ZZZ3
Column: JCMM-27-1947-s004.xlsx-gene_cluster-cluster5
Caption: package, with a total of 4005, 2925, and 102 yielded from each comparison (Data **S2**)  Data S2  Click here for additional data file

Genes (1891): A4GALT ABCC3 ABCC6 ABHD8 ABI3 ABLIM2 ACACB ACCS ACD ACE ACHE ACKR1 ACP2 ACRBP ACSF2 ACSL4 ACSS3 ACTA2 ACTB ACTN1 ADA ADA2 ADAM19 ADAM22 ADAM33 ADAMTSL4 ADAP2 ADCY3 ADCY7 ADCY9 ADD2 ADGRA2 ADGRE5 ADGRG5 ADGRL4 ADPRH ADRA1B ADRA2B ADRA2C AEBP2 AFAP1 AFF2 AFG2A AGAP2 AGER AGPAT2 AGPAT4 AGT AIF1 AIFM3 AIM2 AJAP1 AK1 AKAP10 AKAP13 AKIRIN2 AKNA AKR1B1 AKR1C3 ALDH1A1 ALDH1A2 ALDH1B1 ALDH3A1 ALDH3B1 ALMS1 ALOX5 ALPK1 ALS2CL AMDHD1 AMER1 AMN AMPD1 AMPD3 AMY2B ANGPTL2 ANK2 ANKMY2 ANKRD13A ANKRD33B ANKRD44 ANKRD55 ANO6 ANO7 ANTXR2 ANXA1 ANXA11 ANXA2 ANXA2R ANXA4 ANXA6 ANXA9 AOAH AOPEP AP1S2 AP4E1 AP4S1 APBB1 APOBEC3A APOBEC3D APOBEC3F APOBEC3G APOBR APOC1 APOE APOL3 APOL6 AQP10 ARAP1 ARHGAP1 ARHGAP22 ARHGAP23 ARHGAP25 ARHGAP27 ARHGAP30 ARHGAP4 ARHGAP45 ARHGAP9 ARHGDIB ARHGEF10L ARHGEF17 ARHGEF18 ARHGEF25 ARHGEF3 ARHGEF40 ARHGEF6 ARHGEF9 ARID5A ARL4C ARL4D ARL9 ARLN ARMCX1 ARMH4 ARPC2 ARPP21 ARRB2 ARRDC3 ARSI ASB12 ASB2 ASIP ASPA ASPNAT ASPRV1 ASTN1 ASXL3 ATG12 ATG5 ATG7 ATOH8 ATP1A2 ATP1A4 ATP2A3 ATP2B4 ATP6V1B1 ATXN7L2 AVPI1 AVPR1A B2M B3GALNT1 B3GALT1 B3GNT8 B4GALT6 BABAM1 BACH2 BATF BBLN BBOX1 BBS5 BBS7 BCAN BCAS3 BCL11B BCL2A1 BCL3 BCO1 BDH2 BEND5 BEX3 BHLHA9 BHLHE40 BHLHE41 BICD2 BIN2 BIN3 BIRC3 BLTP1 BMAL2 BMERB1 BMP4 BMP5 BMPR1A BNC2 BNIPL BRD3OS BRINP1 BRSK2 BTK BTN1A1 BTN2A2 BTN3A1 BTN3A3 C11orf21 C11orf68 C11orf87 C11orf96 C12orf42 C13orf46 C14orf132 C16orf89 C1QB C1QC C1QL4 C1QTNF1 C1RL C21orf91 C22orf23 C2CD4A C2CD4B C3orf70 C4B C4BPB C8orf48 CA11 CABYR CACNA1A CACNA1C CACNA1F CACNA2D2 CACNA2D4 CADM4 CALCOCO2 CALHM2 CALHM6 CAND2 CAPN13 CAPN3 CAPN6 CAPZA1 CARD9 CARMIL3 CASP1 CASP14 CASP5 CASQ1 CAT CAV2 CAVIN1 CAVIN3 CC2D2A CCBE1 CCDC158 CCDC169 CCDC181 CCDC194 CCDC80 CCDC88A CCDC88B CCDC89 CCDC93 CCDC97 CCDC9B CCKBR CCL19 CCL3L3 CCL4 CCL4L2 CCL5 CCND2 CCNI2 CCR1 CCR3 CCR4 CCR5 CCR7 CCRL2 CD180 CD19 CD1D CD2 CD200 CD226 CD244 CD248 CD300A CD300LB CD300LF CD34 CD37 CD3D CD3E CD3G CD4 CD40LG CD5 CD53 CD59 CD6 CD68 CD72 CD74 CD79B CD80 CD81 CD83 CD84 CD86 CD8A CD8B CD96 CDADC1 CDC40 CDH2 CDH20 CDH23 CDH3 CDIN1 CDIPT CDKL5 CDS2 CEACAM1 CEBPB CELF2 CELSR2 CEND1 CEP126 CEP68 CEP85L CERCAM CERK CETP CFAP221 CFB CFHR1 CGAS CHAC1 CHAD CHD5 CHD9 CHIC1 CHMP3 CHP2 CHRD CHRDL2 CHRNA7 CHST11 CHST15 CHST3 CIDEA CIITA CIMAP1B CIMAP1C CLCN1 CLDN11 CLDN5 CLDN6 CLEC17A CLEC1A CLEC2B CLEC7A CLIC2 CLIC3 CLIP2 CLIP3 CLK3 CLSTN2 CLTCL1 CLU CLXN CMTM5 CMTM7 CMYA5 CNN1 CNN2 CNOT8 CNPY4 CNTN1 CNTNAP1 CNTNAP3 CNTNAP3B CNTRL COG6 COL14A1 COL15A1 COL19A1 COL22A1 COL23A1 COL4A3 COL4A4 COL6A1 COL6A2 COL7A1 COPZ2 CORO1A CORO2B COX4I2 COX6B2 CPEB1 CPM CPNE2 CPNE5 CPNE8 CPQ CPT1C CPXM1 CR1L CRACD CREG1 CRHR2 CROCC2 CRTAM CRTAP CRTC3 CRYZ CSDE1 CSF1 CSF1R CSF2 CSF2RB CSF3R CSRP2 CTF1 CTSC CTSW CTU2 CUX2 CXCL10 CXCL3 CXCL6 CXCL8 CXCL9 CXCR3 CXCR4 CYB5R3 CYBA CYBB CYBRD1 CYP11A1 CYP27B1 CYP2S1 CYP4F12 CYP4F22 CYP4Z1 CYS1 CYTH4 CYTIP CZIB DAAM2 DACT3 DAPK2 DAPP1 DBX2 DCHS1 DCLK1 DDAH2 DDB2 DDR2 DDX18 DDX19B DDX24 DDX25 DDX6 DEFB134 DEK DENND2B DENND2C DENND5A DENND5B DGKA DGKG DGKZ DGLUCY DHX38 DIO3 DLEC1 DLG4 DLK2 DMD DMPK DMRT2 DMRTA2 DNAAF9 DNAJB4 DNAJC15 DNAJC8 DNMT1 DOCK2 DOK3 DOK4 DOP1A DPEP2 DPF2 DPP9 DPYD DPYSL2 DPYSL3 DPYSL4 DRAM1 DST DTNA DTX1 DTX3 DUSP15 DUSP18 DUSP2 DUSP3 DUSP5 DYRK4 E2F4 EBF1 EBF4 ECHDC3 ECM1 ECM2 EDA2R EDC4 EDIL3 EDNRA EDNRB EEIG2 EFEMP2 EFHD2 EFNA5 EFNB1 EFS EHBP1L1 EHD1 EHD2 EHD4 EID3 EIF1B EIF4ENIF1 ELF4 ELMO1 EMCN EMILIN1 EML3 EMP3 ENPEP ENTPD1 EOMES EPB41L1 EPB41L2 EPHA2 EPHA7 EPHB1 EPHB6 EPHX3 EPS8L3 ERAP1 ERFE ERLN ERVV-1 ESD ESPNL ESR1 ESR2 ETS1 ETV5 ETV6 ETV7 EVA1C EVC2 EVI2A EVI2B EVI5L EVX1 EXTL3 F11 F8 FAM110D FAM124A FAM163A FAM168A FAM184A FAM217B FAM229B FAM53B FAM78A FAM9B FASLG FAT3 FAT4 FBN2 FBXO2 FBXO3 FBXO31 FBXO32 FBXW5 FCER1G FCGBP FCGR2A FCGR2B FCGRT FCHO1 FCHO2 FCHSD1 FCMR FCRL2 FCRL3 FCRL6 FCRLA FDXR FER FER1L5 FERMT2 FERMT3 FES FEZ1 FEZ2 FGD2 FGD3 FGD5 FGF2 FGL2 FHAD1 FHIP2B FHL5 FILIP1L FKBP7 FKBP9 FLI1 FLNA FLOT1 FLRT3 FLT3LG FMN2 FMNL1 FNBP1 FOLR1 FOSL1 FOXI2 FOXL2NB FOXO1 FRAS1 FREM1 FREM2 FRMD6 FRMPD4 FRRS1L FRZB FSD1 FTH1 FUT2 FUT7 FYB1 FZD10 FZD2 GAB3 GABRE GALNT13 GALNT14 GALNT5 GALT GAPDHS GARRE1 GAS1 GATA3 GBE1 GBGT1 GBP1 GBP2 GBP3 GBP4 GBP5 GCH1 GCNT4 GDF5 GDF7 GDNF GDPD2 GDPD5 GEM GFPT2 GFRA1 GFRA2 GHR GIMAP1 GIMAP2 GIMAP4 GIMAP6 GIMAP7 GIMAP8 GIPC1 GJB7 GJC2 GJD3 GJD4 GLCE GLI1 GLI2 GLIPR1 GLIS2 GLRX GLS GLT8D2 GM2A GMFG GMIP GMPR GNA11 GNA14 GNAI2 GNAO1 GNAZ GNB3 GNG11 GNG2 GOLGA8H GPA33 GPC1 GPM6B GPR132 GPR15 GPR161 GPR162 GPR171 GPR173 GPR174 GPR18 GPR21 GPR62 GPR63 GPR65 GPRASP1 GPRC6A GPRIN3 GPSM1 GPSM3 GPX1 GPX3 GRIK4 GRIK5 GRIN3B GRK5 GSTK1 GSTM4 GSTO1 GTF2I GTF2IRD2B GTSF1 GYPC GZMH GZMK GZMM HABP2 HABP4 HACD1 HACD4 HACE1 HACL2 HAMP HAPLN3 HAS2 HAVCR2 HBB HCAR3 HCK HCLS1 HDGFL2 HECA HECTD2 HECW1 HELQ HEPH HES5 HEXD HGF HHIPL1 HHIPL2 HIC1 HINFP HIPK3 HIPK4 HLA-A HLA-B HLA-DMA HLA-DMB HLA-DOA HLA-DOB HLA-DPB1 HLA-DQA1 HLA-DQB1 HLA-DQB2 HLA-DRA HLA-E HLA-F HLA-G HMGN3 HOATZ HORMAD1 HOXA3 HOXA5 HOXB2 HOXD9 HPD HPSE HPSE2 HRCT1 HRH1 HRH2 HSD11B2 HSD17B13 HSD17B2 HSF2 HSFX2 HSPB2 HSPB6 HTR1A HTR1B HTR7 HTRA4 HVCN1 ICAM1 ICAM2 ICOS ICOSLG ID1 IDO1 IER2 IER5 IFFO1 IFFO2 IFI16 IFI27L2 IFI35 IFITM1 IFITM10 IFITM2 IFITM3 IFNGR1 IFT38 IGDCC4 IGFBP4 IGSF6 IGSF9B IKBKE IKZF1 IKZF3 IL10 IL10RA IL12A IL12B IL12RB2 IL13RA1 IL15 IL17D IL18BP IL1B IL1RAPL2 IL1RN IL21R IL22RA1 IL27RA IL2RB IL2RG IL32 IL4I1 IL6ST IL7R ILK INAVA INHBE INKA1 INMT INPP1 INPP5D INSIG2 INSYN2B INTS6L IP6K3 IRAG1 IRAG2 IRAK2 IRAK3 IRF1 IRF2 IRF4 IRF8 IRF9 IRX6 ISL2 ITFG2 ITGA4 ITGA7 ITGAD ITGAL ITGAM ITGAX ITGB1BP2 ITGB2 ITGB3 ITGB6 ITGB7 ITK ITLN1 ITLN2 ITM2A ITPRIPL1 ITSN1 IZUMO1R JAK1 JAK3 JAKMIP2 JAM2 JAM3 JPH2 JUN KANK2 KANSL3 KAT2B KAT7 KATNAL1 KCNA3 KCNAB2 KCNC4 KCND1 KCNE2 KCNH3 KCNJ15 KCNJ5 KCNJ8 KCNMB1 KCNN4 KCP KCTD10 KCTD11 KCTD9 KDM5D KIAA0319 KIAA1210 KIAA1328 KIAA1586 KIAA1614 KIAA1755 KIF17 KIF21B KIF26A KIF2A KIFC3 KLC1 KLF13 KLF2 KLF5 KLF8 KLHL29 KLHL30 KLHL33 KLHL38 KLHL42 KLHL5 KLHL6 KLRC3 KLRF1 KMO KNDC1 KRT36 KRT6C KRT7 KSR1 KTI12 L3MBTL4 LAG3 LAIR1 LAMA2 LAMB2 LAMC2 LAPTM4A LAPTM4B LAPTM5 LARGE1 LAT LAX1 LAYN LCA5 LCK LCN10 LCP2 LDB1 LDB2 LEMD1 LEPR LGALS1 LGALS12 LGALS3BP LGALS4 LGALS9 LGALS9B LHFPL2 LIF LILRA1 LILRB1 LILRB2 LILRB3 LILRB4 LIMD2 LIMS2 LINGO2 LIPA LIX1L LLGL1 LMOD1 LOC102723750 LOC105375116 LONRF3 LPAR1 LPAR6 LPCAT4 LRCH1 LRFN5 LRP1 LRP1B LRP4 LRP6 LRRC17 LRRC3B LRRK2 LRRN4CL LRRTM3 LSP1 LST1 LTA LTBP1 LUM LURAP1L LY75 LY86 LY9 LYL1 LYNX1 LYVE1 MACC1 MACF1 MACROD2 MAGEC3 MAGI2 MAL MAMDC2 MAMLD1 MAP10 MAP1A MAP3K1 MAP3K20 MAP3K8 MAP4K1 MAP7D1 MAPRE2 MARF1 MAT2B MATN4 MAX MB21D2 MBD1 MCC MCEMP1 MCM6 MED21 MED28 MEFV MEI1 MEIS1 MELTF MEP1A MET METTL24 MFGE8 MFNG MGAT3 MICAL1 MICALL1 MID1 MILR1 MIXL1 MLXIPL MMP16 MMP23B MMP25 MMP28 MMRN1 MNDA MOB3C MPDZ MPL MR1 MRAS MRC2 MRGPRF MRO MROH7 MS4A1 MS4A6A MS4A7 MSANTD4 MSC MSLN MSN MSRB3 MST1R MTMR8 MUC16 MUC5B MVB12B MVP MXD1 MYADM MYL6 MYL6B MYL9 MYMX MYO1F MYO1G MYOF MYOM1 MYORG MYPOP MYZAP N4BP2L1 N4BP3 NAALADL1 NAB2 NACAD NAGS NALF1 NCAM1 NCCRP1 NCF1 NCF2 NCF4 NCKAP1L NCKIPSD NDUFAF4 NDUFAF7 NECAB1 NECAP2 NEFH NEFL NES NEURL1B NEURL3 NEXN NFAM1 NFASC NFATC4 NFE2 NFE2L2 NFIA NFKBID NFKBIE NHLH2 NHLRC4 NHSL2 NIBAN3 NINL NKAPL NKD2 NKG7 NLRC5 NLRP1 NMT2 NMU NOD2 NOG NPAS4 NPC1 NPR2 NPY4R NRSN1 NSMF NT5C NT5DC4 NT5E NTF4 NTSR1 NUGGC NUPR2 NXN NXNL2 NXPH3 NYNRIN OAF OBP2B OBSCN ODAD3 OGFRL1 OGG1 OLFML3 OPN1SW OPTN OR2A42 OR2T10 OR51B5 OR52N4 ORC3 OSBPL10 OSCAR OSMR OSTM1 OVCH2 OXER1 OXT P2RX1 P2RX6 P2RY10 P2RY13 P2RY2 P2RY6 P3H3 PABPC4L PABPC5 PAFAH1B2 PAK1 PAK3 PALLD PALM2AKAP2 PAPLN PAPSS2 PARM1 PARP15 PARVG PATL2 PBDC1 PBX1 PCBP4 PCDHGA10 PCDHGA12 PCDHGB6 PCDHGB7 PCED1B PCIF1 PCK2 PCP4 PDCD1 PDCD1LG2 PDE1C PDE2A PDE4A PDE4C PDGFC PDHA1 PDLIM1 PDLIM4 PDLIM7 PDPN PDZD4 PDZRN4 PEAK1 PEAK3 PEPD PEX16 PFDN5 PFKM PGCKA1 PGF PGGHG PHACTR1 PHF19 PHYKPL PIANP PIBF1 PIGT PIK3C2G PIK3CD PIK3CG PIK3R1 PIK3R6 PIKFYVE PIM1 PIM2 PITPNM1 PITPNM2 PJA1 PKD2 PKHD1L1 PLA2G15 PLA2G3 PLA2G4D PLAAT4 PLAAT5 PLAC8 PLAG1 PLAT PLAUR PLB1 PLCB2 PLCD1 PLCG2 PLCL2 PLEK PLEKHA1 PLEKHF1 PLEKHG4 PLEKHG7 PLEKHO1 PLEKHO2 PLIN2 PLN PLPPR5 PLXNA2 PNISR PNMA2 PNMA8A PNOC PNRC1 POC5 POGLUT2 POGLUT3 POLR3GL POMC POPDC2 POU6F2 PPARGC1A PPIC PPM1F PPM1M PPP1R12B PPP1R14A PPP1R15A PPP1R16B PPP1R18 PPP1R3C PPP4R4 PPWD1 PRAF2 PRAM1 PRDM8 PRICKLE2 PRKACA PRKAR2B PRKCA PRKCQ PRKG1 PRKG2 PRMT2IP PROCR PRPH2 PRRG1 PRRT1 PRSS35 PRTFDC1 PSD2 PSMB8 PSMB9 PSMG2 PSORS1C1 PSTPIP1 PTAFR PTCHD1 PTGDR PTGER1 PTGES PTGS1 PTPN22 PTPN6 PTPN7 PTPRC PTPRE PTPRG PTPRH PYGB PYGL PYHIN1 QPRT RAB11FIP2 RAB33A RAB38 RAB7B RAD51D RADIL RADX RAMP2 RAMP3 RANBP3 RAP1A RAP1B RAPGEFL1 RARG RASA3 RASA4 RASAL3 RASD2 RASGRF1 RASGRP2 RASL11A RASSF4 RASSF5 RASSF9 RBBP7 RBFOX1 RBFOX2 RBM20 RBM38 RBM43 RBMS2 RBPJ RBPMS RCBTB2 RCOR2 RCSD1 RELB RELT REM1 RENBP REV3L RFLNA RFLNB RFPL1 RFPL2 RFWD3 RFX2 RGL1 RGMA RGPD6 RGPD8 RGS1 RGS18 RGS22 RGS6 RGS7BP RHBDF2 RHOA RHOB RHOBTB2 RHOJ RHOQ RHOV RILPL2 RIMS3 RIN1 RIN3 RIPOR3 RMDN2 RNASE1 RNASE13 RNASE6 RNASEH2B RND1 RND3 RNF146 RNF166 RNF19B RNF213 RNF26 RNF8 ROBO1 ROBO3 ROBO4 ROM1 ROR2 RPS6KA1 RSPH9 RTL8C RTP4 RTP5 RTTN RUBCNL RUFY3 RUNX1T1 RUNX3 RUSC2 S100A13 S100A16 S100A3 S100A5 S1PR1 S1PR3 S1PR5 SALL1 SAMD14 SAMD9L SAMHD1 SAMSN1 SARS2 SASH3 SBDS SBF2 SCARA3 SCGB2A1 SCML4 SCN5A SCN7A SCRG1 SCRN1 SCRN2 SCUBE2 SCUBE3 SDHD SDS SELE SELL SELP SELPLG SEMA3A SEMA5A SEPTIN2 SERPINA11 SERPINB1 SERPINB8 SERPINB9 SERPINF2 SERPING1 SERTAD2 SERTM2 SEZ6L SFXN3 SH2D1A SH2D2A SH2D6 SH3BGRL SH3BP1 SH3BP5 SH3GL3 SH3TC1 SHBG SHC3 SHISA9 SHISAL1 SHISAL2A SIGLEC10 SIGLEC11 SIGLEC9 SIRPB2 SIRPD SIRPG SIT1 SLA2 SLAMF6 SLAMF9 SLC12A4 SLC13A2 SLC15A1 SLC15A3 SLC16A4 SLC16A7 SLC17A9 SLC18B1 SLC19A3 SLC22A7 SLC24A3 SLC25A18 SLC25A53 SLC27A1 SLC2A9 SLC30A2 SLC35F4 SLC38A9 SLC40A1 SLC43A3 SLC4A10 SLC4A11 SLC5A1 SLC6A16 SLC6A2 SLC7A7 SLC8A1 SLC9B2 SLCO2B1 SLCO3A1 SLFN11 SLFN12 SLFN12L SLFN13 SLIT2 SLIT3 SLMAP SMAD1 SMAD6 SMARCA1 SMCO2 SMG9 SMIM35 SMU1 SNAI3 SNCAIP SNPH SNX11 SNX20 SNX31 SNX32 SNX7 SOAT2 SOCS1 SORBS1 SORCS2 SOX5 SOX7 SP110 SP140 SP6 SPARCL1 SPART SPDYE4 SPEG SPI1 SPMAP2L SPMIP4 SPMIP5 SPMIP6 SPN SPOCK2 SPON1 SRF SRL SRSF12 SS18 SSPN SSTR2 SSX2IP ST3GAL5 ST3GAL6 ST6GAL2 ST6GALNAC4 STAB1 STAC2 STARD4 STAT1 STAT5A STAT5B STEAP3 STING1 STK10 STN1 STOM STOX2 STRIP2 STX11 STXBP1 STXBP3 SUCLA2 SULT1C4 SUPT20HL2 SUPT3H SUSD1 SUSD3 SUSD6 SV2A SVBP SVIL SWAP70 SYCP2 SYK SYN3 SYNDIG1 SYNDIG1L SYNPO SYT1 SYTL3 TACC1 TAF8 TAGAP TAGLN TAMALIN TAP2 TASL TBC1D10C TBC1D2 TBX21 TCEAL6 TCEAL7 TCEAL9 TCF7 TCF7L1 TCN2 TDO2 TEAD2 TEAD3 TENM2 TENT2 TENT5B TFEC TFPI TGFB1I1 TGFB3 TGFBI TGFBR2 TGM5 TGOLN2 THAP3 THAP8 TIGAR TIGIT TIMD4 TIMP2 TIMP3 TINAGL1 TIPE3 TKTL1 TLN1 TLR1 TLR4 TM6SF2 TMC8 TMDD1 TMEM106A TMEM119 TMEM131L TMEM139 TMEM154 TMEM158 TMEM160 TMEM176A TMEM176B TMEM191B TMEM200B TMEM217 TMEM219 TMEM259 TMEM26 TMEM273 TMEM35B TMEM43 TMEM71 TMEM8B TMIE TMIGD2 TMPRSS3 TMSB15B TMSB4Y TMT1B TNF TNFAIP3 TNFRSF10B TNFRSF10C TNFRSF13B TNFRSF14 TNFRSF17 TNFRSF1B TNFRSF21 TNFRSF25 TNFRSF4 TNFRSF8 TNFRSF9 TNFSF13B TNFSF14 TNIP3 TNNC2 TNS1 TOE1 TOM1 TOX TOX2 TP53I3 TPGS1 TPH1 TPM1 TPM2 TPPP3 TPSG1 TPST2 TRABD2A TRAF1 TRAF3IP2 TRAF3IP3 TRAT1 TREM1 TREML2 TRIM14 TRIM21 TRIM22 TRIM38 TRIM47 TRIM69 TRIP10 TRIP6 TRIR TRMO TRMT11 TRMT2B TRPM2 TRPV4 TSHZ2 TSKS TSLIG2 TSN TSPAN18 TSPAN4 TSSK1B TTBK1 TTC22 TTC23 TTC24 TTC28 TTC34 TTC4 TTC7A TUBA1A TUBA4A TUBB6 TUBE1 TUBG2 TULP2 TVP23A TWSG1 TXNL4B TYMP TYROBP U2AF1L4 UBASH3A UBC UBE2QL1 UBL3 UBTD1 UBXN1 UCP2 UFSP2 UGT1A6 UNC13D UNC5B UPP1 USH1C USP12 USP2 USP25 USP27X USP32 USP44 USP50 USP53 UVRAG VAC14 VAMP5 VASP VAT1 VAV1 VCAM1 VGLL1 VIPR2 VPREB3 VSIG4 VSNL1 VSX1 VTCN1 VWA7 VWCE WAC WAS WDFY2 WDFY4 WDR47 WDR82 WDR91 WDTC1 WHR1 WIPF3 WNK2 WNT10A WSCD1 WWC2 XCL2 XK XKR5 XPA YPEL4 ZAP70 ZBED2 ZBP1 ZBTB47 ZC3H12D ZC3H4 ZCCHC18 ZFAND5 ZFP1 ZFP36 ZFR2 ZIC1 ZMYND15 ZNF185 ZNF296 ZNF32 ZNF365 ZNF423 ZNF438 ZNF439 ZNF488 ZNF516 ZNF536 ZNF575 ZNF655 ZNF660 ZNF662 ZNF671 ZNF69 ZNF711 ZNF728 ZNF784 ZNF804A ZNF831 ZNF835 ZNF846 ZNF883 ZNF90 ZSWIM6
Column: JCMM-27-1947-s004.xlsx-gene_cluster-cluster6
Caption: package, with a total of 4005, 2925, and 102 yielded from each comparison (Data **S2**)  Data S2  Click here for additional data file

Paper: PMC10339098 (part 3 of 5)
